Paper: PMC7035245
Source: Rummagene, which extracts columns of genes from supplementary tables. Genes are given as human symbols even where the study used another organism, and not in the table's order.

Column: 42003_2020_808_MOESM8_ESM.xls-DE_cone_states-gene
Caption: Supplementary Data 5
Genes (163): ACSL4 AGGF1 AHI1 AIPL1 ANK2 AP1S2 ARR3 ATP5MC3 ATP5MJ ATP5PD BAZ2B BEX2 BEX3 BEX4 BLOC1S2 C1D CABP5 CCDC136 CCDC141 CFAP210 CFAP251 CHCHD2 CKB CLXN CNGB1 COPS9 COX6B1 COX6C COX7A2 COX7B COX7C COXFA4 CPE CRABP2 CRYZ DCBLD2 DCT DDX3Y DMD DYNLL1 EIF1AY EIF2S3 ELOB ENO2 FSIP2 FTH1 GABRG2 GAPDH GJC1 GNAT1 GNB1 GNGT1 GPM6B GRK7 GSTP1 H1-2 H4C3 HINT1 HPRT1 HSP90AA1 IFI27 ISOC1 ITM2B ITM2C LAPTM4B LHX3 MAP1B MATN2 MOAP1 MORF4L2 MRPS18C MT-ATP6 MT-CYB MT-ND4 MT-ND5 NDUFB11 NDUFB2 NDUFB4 NDUFS5 NME1 NR2E3 NREP NRL OPN1SW PABPC1 PARK7 PCBP4 PCP4 PDE6H PGK1 PLAAT1 POMP PRDX4 PRDX5 PSMD10 PTMA RAD17 RBP3 RCVRN ROM1 RPL10A RPL21 RPL23 RPL24 RPL27 RPL31 RPL34 RPL35 RPL35A RPL36 RPL37A RPL38 RPL41 RPL7 RPL8 RPLP0 RPLP2 RPS15 RPS19 RPS2 RPS24 RPS27A RPS4X RPS4Y1 RPS7 RPS8 RRAD RS1 RSPH1 SAMD7 SCG3 SEC11C SLC39A5 SLC40A1 SMARCA1 SMS STAG2 TAPT1 TCEAL3 TCEAL9 TERF2IP TMA7 TMSB4X TTC3 TTN TTR TYW3 UBA52 UBB UBL5 UNC119 UQCR10 UQCRB UQCRQ USP11 USP9Y UTY VXN WSB1 YBX1 ZCWPW2 ZNF37A ZNF880

Column: 42003_2020_808_MOESM7_ESM.xls-WT_traj_BEAM-gene
Caption: Supplementary Data 4
Genes (558): AANAT ABCA1 ABCA5 ABCA7 ACIN1 ACLY ACTB ACTG1 AHI1 AIPL1 AKAP13 AKAP7 AKAP9 ALDH2 ALDOA ALDOC AMER2 AMOTL2 ANK1 ANK2 ANK3 ANKRD33 ANKRD6 ANXA4 ANXA5 APMAP APP ARHGAP10 ARHGAP42 ARHGEF4 ARL6IP5 ARLN ARMC9 ARR3 ARRDC3 ASPH ATF4 ATP1B1 ATP1B2 ATP2B1 ATP5F1E ATP5MC2 B2M B3GAT2 BARD1 BAZ2B BBX BCL2L11 BHLHE41 BICD1 BLOC1S2 BNIP3 BTF3 BTG1 C8orf34 CA2 CABP2 CABP5 CACYBP CADM1 CADPS CAMK1D CANX CC2D2A CCDC82 CCDC88A CCKBR CCT7 CD63 CDK5R1 CEP112 CFAP36 CGNL1 CHCHD10 CHGA CHN2 CHRNA3 CKB CLSTN1 CLUL1 CNGA1 CNGB1 CNGB3 CNTNAP2 COL4A3 CORO7 COTL1 COX7C COXFA4 CPLX4 CRABP2 CREG1 CROCC CRYBG3 CYCS DAP DAXX DCAF1 DCT DDIT3 DDRGK1 DDX5 DEFB119 DGKD DHRS7 DMD DNAJB1 DPCD DPP4 DPYSL3 DPYSL5 DST DTNBP1 DUSP1 DYNC1I2 DYNLL1 ECHDC2 EDIL3 EEF1A1 EEF1B2 EEF2 EID1 EIF1 EIF3H ELOB ELOVL4 EMB EMC1 ENO2 EPB41L2 ERN1 EWSR1 EZH2 FABP7 FAIM FAM135B FAM161A FAM162A FAM171B FAU FEZ2 FGF12 FMN1 FMN2 FNBP1L FTL FUS GABRG2 GABRR3 GADD45A GAPDH GLYATL1 GNAI3 GNAS GNAT1 GNAT2 GNB1 GNB3 GNG4 GNG5 GNGT1 GNGT2 GPM6A GPR155 GPR160 GRB2 GRSF1 GSTA4 GSTP1 GUCA1A GUCA1B GUCA1C GUK1 H1-2 H1-4 H2AC6 H2AC8 H2AZ2 H2BC21 H2BC5 H3-3A H3-3B H4C3 HEG1 HES6 HLA-A HLA-B HLTF HMGN2 HMGN5 HNRNPA2B1 HNRNPDL HOOK1 HSP90AA1 HSPA1A HSPA1B HSPA6 HSPB1 HSPD1 HSPH1 IDH1 IFI16 IFI27L2 IGF2BP3 IGSF9 IMPG1 INTS13 IRX6 ISL2 ISOC1 ITGA6 ITM2B ITM2C ITSN1 KCNB2 KCNV2 KIAA1217 KIF19 KIF21A KIF2A KIF5C KLF6 KLHL18 LBH LEMD1 LGALSL LIMA1 LIN7A LMO4 LMOD1 LRATD2 LRIT3 LRRC39 LRRC4C LRRC57 LUZP2 LYRM1 MAGEH1 MAOA MAP1B MAP1LC3B MAP2 MAP4 MAP6 MAPT MATN2 MBNL1 MCF2 MED18 MEGF9 METTL16 MGLL MGST3 MLLT11 MLXIP MOAP1 MPP4 MRLN MRPL17 MRPS25 MT-ATP6 MT-CO1 MT-CO2 MT-CO3 MT-CYB MT-ND4 MT-ND5 MTUS1 MXRA5 MYL4 MYL6 NACA NALF1 NBEA NDUFB4 NEBL NEDD4L NEGR1 NEIL2 NEUROD1 NEUROG1 NFASC NFE2L2 NFKBIZ NIPAL1 NKD1 NME1 NOS1AP NPPC NR2E3 NR3C1 NREP NRG1 NRL NRN1 NUCB2 NXNL2 OCIAD2 OGFOD1 OGFRL1 OLFM1 OPN1MW OPN1SW OPTN ORAI2 OSBP2 OSBPL8 OTX2 PABPC1 PARP9 PBX1 PCOLCE2 PCP4 PCSK1N PDC PDE6A PDE6B PDE6C PDE6G PDE6H PEX5L PFDN5 PGK1 PGRMC1 PGRMC2 PIK3R1 PKIB PKM PKP2 PLAAT1 PLEKHB1 PNPLA3 POLR2L PPA1 PPFIBP1 PPM1J PPP1R21 PPP2R2B PPP4R4 PRCD PRDX1 PRDX5 PRELID2 PROM1 PRUNE2 PRXL2A PSIP1 PTMA PTPN13 PTPRZ1 RAB3B RAB41 RABL3 RACK1 RAI14 RASSF2 RAX RAX2 RBP1 RBP3 RBP4 RBP7 RCVRN REEP6 RGS2 RHOBTB1 RICTOR RIMS2 RNF8 ROBO2 ROM1 RP1 RPGRIP1 RPL10 RPL10A RPL11 RPL12 RPL13 RPL13A RPL14 RPL15 RPL18 RPL18A RPL19 RPL21 RPL23 RPL23A RPL24 RPL26 RPL27 RPL27A RPL28 RPL3 RPL30 RPL31 RPL32 RPL34 RPL35 RPL35A RPL36 RPL37A RPL38 RPL39 RPL4 RPL41 RPL5 RPL6 RPL7 RPL7A RPL8 RPL9 RPLP0 RPLP1 RPLP2 RPS11 RPS12 RPS13 RPS14 RPS15 RPS15A RPS16 RPS17 RPS18 RPS19 RPS2 RPS20 RPS21 RPS23 RPS24 RPS25 RPS27 RPS27A RPS29 RPS3 RPS3A RPS4X RPS4Y1 RPS5 RPS6 RPS7 RPS8 RPS9 RRAD RS1 RSPH1 RTBDN RTN3 RTN4 RXRG SAG SAMD11 SAMD7 SAT2 SCAMP1 SCD5 SCG3 SCRN1 SEC61G SEC62 SELENOM SEMA3A SEMA3C SEMA6D SH3GL2 SIX6 SLC24A2 SLC24A4 SLC29A4 SLC38A1 SLC44A1 SLC6A17 SLC6A6 SMC3 SNCA SND1 SNRPD2 SNTB2 SON SOX4 SPAG16 SPECC1 SPINK4 SPTBN1 SPTSSA SRRM4 SRSF3 SSX2IP STAT4 STC1 STIP1 STMN1 SUCO SULF1 SYCE1L SYNE2 SYT13 SYTL4 TACC1 TAFA3 TAFA4 TAGLN2 TAPT1 TENM2 TFPI2 THRB THSD7A TIA1 TIMELESS TLCD3B TLE1 TMA7 TMEM14A TMEM14B TMEM176B TMEM237 TMSB10 TMSB4X TOX TP53INP2 TPBG TPI1 TPT1 TSPAN13 TSPAN3 TSPAN7 TTC3 TTR TUBA1B TUBA4A TUBB4B TULP1 TXNDC12 TXNIP UBA52 UBB UBC UBL5 UBXN4 UCHL1 UGCG UNC13C UQCRB UQCRH VAV3 VDAC1 VOPP1 VXN WAPL WDR54 WEE1 WSB1 WWC1 XKR4 XRCC4 YBX1 YBX3 ZBTB20 ZFHX4

Column: 42003_2020_808_MOESM4_ESM.xls-d100_DE-rods
Caption: Supplementary Data 1
Genes (18): DCT ENAH FABP7 GNGT2 H2AC6 H4C3 HSPB1 JUN MORF4L2 MRLN PRDX1 RCVRN RPS26 RPS29 RPS4X SOX4 TMSB4X TUBB4B

Column: 42003_2020_808_MOESM4_ESM.xls-d100_DE-cones
Caption: Supplementary Data 1
Genes (8): DNAJB1 FABP7 H2AC6 JUN MORF4L2 RPS26 RPS29 RPS4Y1

Column: 42003_2020_808_MOESM4_ESM.xls-d100_DE-precursors
Caption: Supplementary Data 1
Genes (5): H1-2 HSPB1 HSPE1 RPS29 UQCRB

Column: 42003_2020_808_MOESM4_ESM.xls-d100_DE-amacrine_cells
Caption: Supplementary Data 1
Genes (6): BEX3 DCX RPS26 RPS29 RPS4X TMSB4X

Column: 42003_2020_808_MOESM4_ESM.xls-d100_DE-muller_glia
Caption: Supplementary Data 1
Genes (12): DNAJB1 GPM6B H3-3B HSPA1A HSPB1 HSPE1 JUN MARCKSL1 MORF4L2 RPS26 RPS4X UBB

Column: 42003_2020_808_MOESM4_ESM.xls-d100_DE-mitotic_cells
Caption: Supplementary Data 1
Genes (14): CRABP1 DNAJB1 GPM6B HMGB1 HSP90AB1 HSPA1A HSPA1B HSPB1 HSPE1 MORF4L2 RPL29 RPS4X SAT1 TSC22D1

Column: 42003_2020_808_MOESM5_ESM.xls-d170_DE-rods
Caption: Supplementary Data 2
Genes (35): AIPL1 B2M BEX2 BEX3 CABP5 CADM1 CNGB1 CPE DARS1 DHRS7 DMD DST FABP7 GNAT1 GNB1 ISOC1 KIF5B MORF4L2 MT-ATP6 MT-CYB MT-ND4 MT-ND5 NR2E3 NRL PDE6G PDE6H RAX2 RCVRN ROM1 RP1 SAMD7 SPTBN1 TMSB4X TTR UNC119

Column: 42003_2020_808_MOESM5_ESM.xls-d170_DE-s-cones
Caption: Supplementary Data 2
Genes (22): ACBD6 AIPL1 ALDOC DMD FABP7 GNGT1 GSTP1 GUCA1A GUCA1C GUK1 IFI27L2 ISOC1 MPP4 MYL4 OPN1SW PABPC1 PDE6H RIMS2 RPS4X TMSB4X TTR WSB1

Column: 42003_2020_808_MOESM5_ESM.xls-d170_DE-amacrine_cells
Caption: Supplementary Data 2
Genes (5): BEX2 MORF4L2 NAP1L3 RBP1 RPS2

Column: 42003_2020_808_MOESM5_ESM.xls-d170_DE-muller_glia
Caption: Supplementary Data 2
Genes (17): AKAP12 BEX3 CCND1 CP CRYAB CRYM DAPL1 GPM6B HILPDA IGFBP5 LGALS3 MORF4L2 RPL34 RPS2 RPS4X RPS4Y1 SFRP2

Column: 42003_2020_808_MOESM5_ESM.xls-d170_DE-mitotic_cells
Caption: Supplementary Data 2
Genes (5): RBP1 RPL34 RPS4X RPS4Y1 TUBA1A

Column: 42003_2020_808_MOESM9_ESM.xls-rod_states_wt_l75p-gene
Caption: Supplementary Data 6
Genes (368): AANAT ABCA1 ABCA5 ABCA7 ACBD6 ACLY ACSL4 ADGRL3 AIPL1 AKAP9 ALDH2 ALDOC ANK2 ANKRD33B ARHGAP10 ARL4D ARL5C ARR3 ATCAY ATF4 ATP1B1 ATP5F1A ATP5F1C B2M BEX2 BEX3 BICD1 BTG1 CABP5 CADM1 CADM3 CADPS CANX CC2D2A CCDC136 CCDC141 CCKBR CCS CDKN1C CEBPG CHN2 CHRM3 CKB CLCN3 CLCN4 CLTB CLUL1 CNGA1 CNGA3 CNGB1 CNGB3 CNTNAP2 COL16A1 COPZ1 COX14 COX6C CPE CPEB1 CPLX2 CRABP2 CREG1 CROCC CUL1 CYCS DAP3 DARS1 DAXX DCT DDHD2 DDIT3 DDRGK1 DDX3Y DGKD DHRS7 DMD DST DUSP1 EEF1A1 EFHC1 EFR3A EIF1 EIF1AY EIF2S3 EIF5 ELFN1 EMC1 ENAH EPB41L2 ESAM ETNK2 EZH2 FABP12 FABP7 FAM107A FAM161A FHOD3 FOS FRMD4A FSIP2 FTH1 GABRR3 GADD45A GNAI3 GNAO1 GNAT1 GNAT2 GNB1 GNB5 GNGT1 GPR160 GPR180 GREM2 GRIK1 GSTM3 GSTP1 GUK1 GYG1 H2AZ1 H3-3B HLA-A HLTF HMGN1 HMGN2 HMGN5 HOOK1 HPRT1 HSP90AB1 HSPA1A HSPA9 HSPH1 IGSF9 ISOC1 ITGA6 ITM2C ITSN1 JUNB KCNAB1 KCNG4 KCNH6 KCNIP4 KIF19 KIF21A KIF5B KIF5C KLHL18 KLK10 LBH LCORL LEMD1 LHX4 LNPK LUZP2 MAP1LC3B MAP2 MAP3K7CL MAP6 MAPRE2 MAPT MARK3 MBNL1 MCC MDM2 MEGF10 METTL16 MORF4L2 MRLN MRPS6 MSX1 MT-ATP6 MT-CO1 MT-CYB MT-ND1 MT-ND2 MT-ND4 MT-ND5 MXRA5 MYL6 NAA25 NAP1L3 NCAPG NCKAP5 NDNF NDUFAB1 NEBL NEIL2 NEUROD1 NEUROG1 NIPAL1 NPPB NPTX1 NR2E3 NREP NRL OCIAD2 OGFRL1 OPN1SW OPTN OSBPL8 PAFAH1B1 PALMD PCP4 PCSK5 PDC PDE6A PDE6B PDE6G PDE6H PDLIM3 PEX5L PHACTR2 PHF6 PIK3R1 PLA2G12A PLCD3 PLEKHA5 PLEKHB1 PLP1 PPA1 PPEF2 PPP2R2B PRCD PRDM1 PRDX1 PRDX4 PRKG2 PRNP PRUNE2 PSIP1 PSMD10 PTPRE PTPRZ1 R3HCC1 RAB9B RACK1 RASSF2 RAX2 RBBP7 RBP1 RCVRN REEP6 RGS2 RGS9 RHOBTB3 RIDA RIMS2 ROBO2 ROM1 RORB RP1 RPL10 RPL13 RPL13A RPL19 RPL23 RPL27A RPL3 RPL30 RPL37A RPL4 RPL6 RPL7A RPLP0 RPLP1 RPLP2 RPS11 RPS12 RPS13 RPS14 RPS15A RPS16 RPS18 RPS2 RPS20 RPS23 RPS25 RPS27 RPS3 RPS3A RPS4X RPS4Y1 RPS5 RPS6 RPS7 RPS9 RRAGD RUFY3 RXRG SAG SAMD11 SAMD7 SCAMP1 SEC14L2 SEC62 SERPINF1 SH2D4A SHTN1 SIX6 SLC27A6 SLC29A4 SLC38A1 SLC3A2 SLC6A17 SLITRK6 SMARCA1 SMC3 SMS SNTB2 SPAG16 SPART SPECC1 SPTBN1 SPTSSA STAG2 STC1 STMN1 STMN4 STRIP2 SUPT16H SYAP1 SYCE1L TACC1 TAFA4 TAGLN2 TCEAL1 TCEAL8 TCEAL9 TDRD7 TDRD9 TLK1 TMCC1 TMEM108 TMEM138 TMEM38B TMSB4X TMX4 TPI1 TPM1 TRAK2 TRAM1 TTN TTR TUBB4B TXLNG TXNIP TYW3 TYW5 UBE2E2 UBE2E3 UGCG UNC119 UNC13C UPP1 USP11 USP9Y UTY VAV3 VSX1 VXN WAPL WASF3 WDR44 WWC1 YBX1 YPEL2 ZDHHC22 ZFYVE16 ZNF326 ZSCAN30

Column: 42003_2020_808_MOESM6_ESM.xls-ordering_genes_supp4-gene
Caption: Supplementary Data 3
Genes (738): AANAT ABCA1 ABCA4 ABCA5 ABCA7 ACBD5 ACSL3 ACSL6 ACTB ACTG1 ACTN1 ADCY1 ADD1 ADD3 ADIPOR1 AGPAT3 AHI1 AIPL1 AKAP9 ALDH2 ALDOA ALDOC ANK2 ANK3 ANKRD26 ANKRD33 ANKRD33B ANP32E ANXA4 APEX1 APLP2 ARHGAP10 ARHGAP12 ARHGAP42 ARHGAP5 ARL6IP5 ARLN ARMC9 ARR3 ASB13 ASPH ATCAY ATF4 ATP1A3 ATP1B2 ATP2B1 ATP5F1E ATP5MC2 ATP5MC3 ATP5ME ATP5MF ATP5MG ATP5MJ ATP5MK B2M B3GAT2 BANF1 BARD1 BASP1 BAZ2B BBLN BBS7 BCL2L1 BCO2 BEX1 BEX3 BHLHE41 BICD1 BLOC1S1 BLOC1S2 BMP7 BNIP3 BNIP3L BRWD1 BTF3 BTG1 C1orf226 C6orf62 C7orf33 CA2 CABP4 CABP5 CACYBP CADM1 CADM2 CADM3 CALCOCO2 CAMK1D CAMK2N1 CANX CASQ1 CBX1 CC2D2A CCDC14 CCDC186 CCDC82 CCDC88A CCKBR CCSER1 CD24 CD46 CD47 CD63 CDHR1 CDK13 CEP112 CEP120 CEP126 CEP290 CEP70 CEP95 CFAP36 CFDP1 CFL1 CGNL1 CHCHD10 CHCHD5 CHD9 CHGB CHN2 CHRNA3 CKB CLCN3 CLCN4 CLK4 CLMB CLTB CLUL1 CMSS1 CNGA1 CNGB1 CNGB3 CNNM4 CNTN2 COBL COBLL1 COL4A3 COMMD6 COPB1 COPE COPS9 CORO7 COTL1 COX6A1 COX6B1 COX6C COX7A2 COX7B COX7C COX8A COXFA4 CPE CPLX2 CPLX4 CRABP1 CRABP2 CREG1 CRHBP CROT CRX CSRP2 CTR9 CYB5D2 DAPL1 DAXX DCAF1 DCBLD2 DCT DDIT3 DDRGK1 DDX17 DEFB119 DEK DENND2B DGKE DHRS7 DLL3 DMBX1 DMD DNAAF9 DNAJA1 DNAJB1 DNAJC15 DNAJC25 DNAJC3 DOCK8 DPP4 DPYSL3 DRAP1 DST DTNBP1 DYNLL1 DZIP3 ECHDC2 EEF1A1 EEF1B2 EEF2 EFR3A EGFLAM EGR1 EID1 EIF1 EIF3E ELOB ELOVL4 EMB EMC1 ENO2 EPAS1 EPB41L2 EPB41L3 EPHX2 EPRS1 EPS8 ERGIC3 ESD EZH2 FABP7 FAIM FAM13A FAM161A FAM162A FAM171B FAM174A FAU FHOD3 FKBP3 FMC1 FMN1 FMN2 FOS FRMPD2 FSCN1 FSD1L FSTL5 FTH1 FUS FXYD6 FXYD7 FZD3 GABARAPL2 GABRG2 GAPDH GCC2 GDI1 GET1 GLYATL1 GNAI3 GNAS GNAT1 GNAT2 GNB1 GNB2 GNB3 GNB5 GNG5 GNGT1 GNGT2 GOLGA1 GOLGA4 GOLGB1 GPBP1 GPR155 GPR160 GPX1 GPX4 GREM2 GRINA GRSF1 GSG1 GSTP1 GUCA1A GUCA1B GUCA1C GUK1 H1-0 H1-2 H2AC6 H2AC8 H2BC5 H3-3A H4C3 HDAC2 HEG1 HES6 HILPDA HINT1 HK2 HLA-A HLA-B HLA-C HLTF HMGA1 HMGB1 HMGN1 HMGN2 HMGN5 HNRNPA1 HNRNPDL HOOK1 HPRT1 HSP90AA1 HSP90AB1 HSPA1A HSPA1B HSPA6 HSPA8 HSPB1 HSPD1 HSPE1 HSPH1 HTRA1 IFI27 IFT88 IGFBP7 IGSF9 IL6ST IMPG1 IMPG2 INHBB INTU IQGAP2 IQSEC1 IRX6 ISL2 ISOC1 ITGA6 ITM2B ITM2C ITSN1 JAK1 JAKMIP2 JPT1 KCNB1 KCNB2 KCNV2 KIF1B KIF21A KIF2A KIF5C KLHL18 KTN1 LAMTOR4 LAPTM4B LARP6 LBH LBHD1 LDLRAD4 LEMD1 LGALSL LGI4 LIMA1 LIMCH1 LIPG LMO4 LMOD1 LRATD2 LRIT3 LRRC39 LRRIQ1 LUC7L3 LYPLA1 LYST MACF1 MAGED2 MAGEH1 MAK MAP1B MAP1LC3A MAP1LC3B MAP2 MAP3K7CL MAP4 MAP6 MAP9 MARCKSL1 MATN2 MBD3L2 MBNL1 MCF2 MCUR1 MDK MED18 MEF2C MEGF9 METTL9 MFSD11 MICOS10 MIF MIMS1 MINDY2 MLXIP MOAP1 MPDZ MPP4 MREG MRLN MROH8 MTDH MXRA5 MYL4 MYL6 MYLK NACA NAP1L1 NAPB NCKAP5 NCOR2 NDNF NDUFA1 NDUFA11 NDUFA13 NDUFA3 NDUFA7 NDUFB1 NDUFB11 NDUFB2 NDUFC2 NDUFS5 NEBL NEDD4L NEDD8 NEUROD1 NEUROD4 NFE2L2 NFKBIZ NICOL1 NIPAL1 NIPAL3 NME1 NNAT NOL4 NOP10 NOS1AP NPM1 NPPC NR2E3 NRL NRN1 NT5DC1 NUCLEOLIN NXNL2 OCIAD2 OLFM1 OPN1MW OPN1SW ORMDL1 OSBPL1A OSBPL8 OST4 OSTF1 OTX2 PAFAH1B3 PALMD PARD6B PARP1 PARP6 PCBP4 PCNA PCOLCE2 PCP4 PCSK1N PDC PDCD4 PDCD5 PDE6A PDE6B PDE6C PDE6D PDE6G PDE6H PERP PFKP PFN1 PGK1 PGRMC1 PHB2 PIK3R1 PKIB PKM PLA2G5 PLAAT1 PLCD4 PLEKHB1 PLOD2 PLP1 PNISR POC5 POLB POLR2E POLR2I POLR2L POU2AF1 PPA1 PPDPF PPFIA2 PPFIBP1 PPIA PPIG PPM1J PPM1N PPP1R9A PPP2R2B PPP3CC PPP4R4 PRCD PRDM1 PRDX1 PRDX2 PRDX5 PRELID2 PRKD3 PRMT1 PROM1 PRPH2 PRUNE2 PRXL2A PSAP PSIP1 PSMA2 PSMA7 PTH2 PTMA PTMS PTPN13 PTPRZ1 QPRT RAB3A RAB3IP RAB41 RABL3 RAD17 RAI14 RASSF2 RAX RAX2 RBIS RBP1 RBP3 RBP4 RCVRN RD3 RDH12 REEP6 RGS2 RGS20 RGS9 RHOBTB1 RIC3 RICTOR RIDA RIMS2 RNF157 RNF170 RNPC3 RO60 ROBO2 ROGDI ROM1 ROMO1 RP1 RP1L1 RPAIN RPGR RPGRIP1 RRAD RS1 RSPH1 RTBDN RTN3 RTN4 RUFY3 RXRG SAG SAMD11 SAMD15 SAMD7 SANBR SARAF SCAF11 SCAMP1 SCAMP5 SCAPER SCG3 SEC11A SEC61G SEC62 SELENOF SELENOH SEMA3C SEPTIN4 SERF2 SERINC1 SEZ6L2 SH3BGRL SHISA5 SHPRH SHTN1 SIX6 SLC12A2 SLC1A2 SLC24A2 SLC24A4 SLC25A37 SLC25A4 SLC25A6 SLC2A11 SLC38A1 SLC38A5 SLC39A5 SLC44A1 SLC6A6 SLIRP SMARCB1 SMARCE1 SMC3 SMC5 SNAP25 SNRPB SNRPD2 SNRPE SNRPF SNRPG SNRPN SNX29 SON SORL1 SOX4 SPART SPECC1 SPEF2 SPINK4 SPON2 SPOP SPTBN1 SPTSSA SRPRA SRRM3 SRSF3 SRSF5 SSB SSX2IP ST3GAL5 STC1 STMN1 STMN2 STX3 SUCO SVOP SYK SYNE2 SYT1 SYTL4 TACC1 TAF7 TAFA4 TAGLN3 TAPT1 TAX1BP1 TBCA TCF25 TECR TERF2IP TIMM13 TLCD3B TLX2 TMA7 TMED9 TMEM107 TMEM14A TMEM14B TMEM176B TMEM230 TMEM243 TMEM244 TMEM256 TMEM258 TMEM50B TMEM97 TMF1 TMSB10 TMSB15A TMSB4X TNRC6B TOMM7 TP53I11 TPD52 TPI1 TPM1 TPT1 TRAK1 TRAM1 TRIM37 TSPAN3 TSPAN7 TTC3 TTR TUBA1A TUBA1B TUBB TUBB2A TUBB2B TULP1 TYW5 UBA52 UBB UBE2I UBL5 UCHL1 UFL1 UGCG UNC119 UNC80 UQCR11 UQCRQ VOPP1 VPS36 VSTM2A VTN VXN WAPL WASF3 WBP11 WDR83OS WSB1 WWC2 XIAP XRCC4 YBX1 YBX3 YPEL5 YWHAE ZBTB38 ZDHHC2 ZNF326 ZNF428 ZNF540 ZNF83

Column: 42003_2020_808_MOESM10_ESM.xls-DE_blue_vs_red-gene
Caption: Supplementary Data 7
Genes (728): AANAT ABHD14A ACBD6 ACTB ACTG1 ADD1 ADGRL3 AEN AGAP1 AHI1 AHSA1 AIFM1 AIPL1 AKAP9 ALDOA ALDOC AMER2 AMN1 ANAPC16 ANK1 ANKMY2 ANKRD33 ANKRD33B ANXA4 AP1AR APP ARHGAP10 ARID4B ARL4D ARL6IP5 ARLN ARMC9 ARMH3 ARR3 ASB13 ASNS ASPH ATF3 ATP1B1 ATP2C1 ATP5F1A ATP5MC1 ATP5MC2 ATP6V0E2 B2M B3GAT2 BAG3 BAIAP2L1 BARD1 BAZ2B BBX BCL2L13 BCLAF1 BCO2 BEND5 BEX2 BEX3 BEX4 BHLHE41 BLOC1S2 BMP7 BRINP1 BTF3 BZW2 C11orf58 C1GALT1 C1QTNF4 C1orf226 CA2 CABP4 CABP5 CACNA2D4 CACYBP CADM1 CADM2 CADM3 CADPS CALCOCO2 CAMK1D CAMK2N1 CAPS2 CASK CBX3 CC2D2A CCDC136 CCDC141 CCDC39 CCDC77 CCDC82 CCDC88A CCNI CCS CCT4 CD200 CD55 CDKN1A CEBPD CEBPG CEP95 CFAP221 CFAP36 CFAP97 CGNL1 CHCHD10 CHGA CHRM3 CHRNA3 CKB CLMB CLSTN1 CLSTN2 CMSS1 CNGB1 CNGB3 CNRIP1 COL4A3 COTL1 COXFA4 CPE CPLX2 CPLX4 CREBRF CREG1 CRYBG3 CRYZ CTNNA1 CWC15 DAB1 DARS1 DCAF1 DCBLD2 DCLK2 DCT DDAH2 DDIT3 DDX3Y DDX46 DEFB119 DLL1 DMD DNAJB1 DNPH1 DPCD DPF3 DPYSL3 DPYSL5 DTNBP1 DYNC1LI2 DYNLL1 DZIP3 EAPP ECHDC2 EEF1A1 EGFLAM EGR1 EIF1 EIF1AY EIF2S3 EIF4EBP1 EIF5 ELFN1 ELOB ELOVL4 ELSPBP1 EMB EML4 ENO2 ENOX2 EPB41L1 EPB41L3 EPHX2 ERN1 EXOSC8 EZH2 EZR F5 FABP12 FABP7 FAIM FAM107A FAM135B FAM161A FAM162A FARP1 FGF12 FHOD3 FIGN FMN1 FNBP1L FOS FRMD4A FRMPD2 FSIP2 FTH1 FTL FXR1 FYN GABARAPL2 GABRG2 GADD45A GAPDH GAS7 GJD2 GLYATL1 GNAI3 GNAS GNAT1 GNAT2 GNB2 GNB3 GNG5 GNGT1 GNGT2 GOLGA1 GOLGA4 GOLGB1 GOLIM4 GON7 GPBP1 GPLD1 GPM6A GPM6B GPR155 GPR160 GREM2 GRIK1 GRSF1 GSG1 GSTP1 GTF2I GUCA1A GUCA1B GUCA1C GUK1 H1-0 H1-2 H1-3 H1-4 H2AC25 H2AX H2AZ1 H2BC5 H3-3B H4C3 HEBP2 HEG1 HERPUD1 HES6 HLA-A HLA-B HMGN1 HNRNPA2B1 HNRNPA3 HNRNPDL HNRNPH1 HNRNPH3 HNRNPM HNRNPU HPRT1 HSP90AA1 HSP90AB1 HSP90B1 HSPA1B HSPA4 HSPA6 HSPA9 HSPB1 HSPD1 HSPE1 HSPH1 IARS1 IDH1 IDS IFI16 IFT22 IGF2BP3 IGFBP7 IMPG1 INTS13 IRX6 ISCU ISL2 ISOC1 ITM2B ITM2C ITSN1 JAM3 KCNAB1 KCNB2 KCNG4 KCNH6 KCNV2 KCTD20 KDM5B KIAA0408 KIF21A KIF2A KIF5B KIF9 KLF6 KMT2A LAPTM4B LBH LCORL LGALSL LGMN LHFPL6 LHX3 LHX4 LIMA1 LIN7A LIPG LMCD1 LMO4 LMOD1 LNPK LPCAT1 LRATD2 LRRC4C LYSET MACROH2A2 MAGED2 MAK MAP1B MAP1LC3B MAP2 MAP3K7CL MAP4 MAP6 MAP7D1 MARK3 MATN2 MCC MCF2 MCUR1 MDM2 MEF2C MEGF10 MEGF9 MEIS2 MFSD11 MGST3 MLLT11 MLXIP MMD MOAP1 MORF4L2 MOSPD1 MPP4 MPST MRFAP1 MRLN MRPL58 MRPS6 MT-ATP6 MT-CO1 MT-CO2 MT-CO3 MT-CYB MT-ND1 MT-ND2 MT-ND4 MT-ND4L MT-ND5 MT-ND6 MTFR1 MTHFD2 MYL4 MYL6 MYLK MYO10 MYO16 NALF1 NANOS1 NAP1L3 NCAM1 NCAPG NCKAP5 NDFIP1 NELFCD NELL2 NEURL1 NEUROD4 NFIB NFKBIZ NISCH NKTR NME1 NME5 NOP10 NOS1AP NPC2 NPM1 NPPB NPPC NREP NRIP1 NRL NRN1 NRSN1 NRXN1 NRXN3 NSUN6 NUCKS1 NUCLEOLIN NUDC NUDT15 NUP62 NXNL1 NXNL2 OLAH OLFM1 OPN1MW OPN1SW ORAI2 OTX2 PABPC1 PAK3 PALMD PAPOLA PARP1 PAX6 PBRM1 PBX1 PBX3 PCBP4 PCMTD1 PCOLCE2 PCP4 PCSK5 PDC PDE1C PDE6C PDE6D PDE6H PDLIM3 PGK1 PGP PGRMC1 PGRMC2 PHACTR2 PHF6 PHGDH PHPT1 PHYHIPL PIGF PIK3R1 PKIB PKM PKN2 PKP2 PLA2G4C PLA2G5 PLAAT1 PLCD4 PLD4 PLEKHA5 PLEKHB1 PLP1 POMP PPA1 PPM1J PPM1N PPP1R21 PPP2R2B PPP4R4 PRCD PRDM1 PRDX1 PRDX3 PRDX5 PRDX6 PRELID2 PRKAA2 PRKG2 PRL PROM1 PRPF6 PRPH2 PRSS23 PRXL2A PSAT1 PSMD10 PTGR3 PTMA PTPN11 PTPN13 PTPRE PTPRR PTPRZ1 PUM2 QPRT QTRT2 R3HCC1 RAB2A RAB3B RAB41 RAB6B RAB9A RAB9B RABL3 RAD17 RASA2 RAX2 RB1CC1 RBBP7 RBP3 RBP4 RBP7 RBPJ RCAN3 RCN1 RCVRN RD3 RDH12 REST REV3L RGS20 RGS9 RHEB RHOBTB1 RHOC RICTOR RIMS1 RIMS2 RIOX2 RLF RNF170 RNF8 ROBO2 ROM1 RP1L1 RPGRIP1 RPL10A RPL13A RPL23 RPL24 RPL26 RPL27 RPL3 RPL30 RPL34 RPL35 RPL35A RPL36 RPL36AL RPL37 RPL37A RPL38 RPL41 RPLP0 RPLP2 RPS15 RPS16 RPS17 RPS18 RPS2 RPS27 RPS3 RPS4X RPS4Y1 RRAD RS1 RSPH1 RTBDN RTF1 RTN4 RUFY2 S100A6 SAMD15 SAMD7 SAT2 SCAMP1 SCAMP5 SCARB2 SCD5 SCG3 SDC2 SEC14L5 SELENOF SELENOW SEMA6D SEPTIN4 SESN2 SHTN1 SIX6 SLC1A7 SLC24A2 SLC25A3 SLC27A6 SLC29A4 SLC2A1 SLC2A11 SLC39A5 SLC3A2 SLC44A1 SLC6A15 SLC6A6 SLC8A1 SLK SMARCE1 SMC4 SMS SNAP25 SNCA SNRPE SNX29 SON SOX11 SOX4 SPEN SPINK4 SQSTM1 SRRM3 SRSF3 ST13 ST3GAL5 STAG2 STIP1 STMN1 STMN4 STMP1 SULT1A1 SYAP1 SYTL4 TAF1B TAFA3 TAPT1 TBC1D23 TBL1X TBL1XR1 TBX2 TCEAL3 TCEAL4 TCEAL8 TCEAL9 TCF25 TCF7L2 TDRD9 TENM2 TERF2IP TEX2 TFPI2 THOC1 THRB TLCD3B TLE1 TLK1 TLN2 TLX2 TMEM108 TMEM14A TMEM14B TMEM176B TMEM35A TMEM47 TMEM98 TMSB10 TMSB4X TMX4 TOP1 TOX TPI1 TPM1 TRAK1 TRAK2 TRIM14 TRIM36 TRIM37 TRMT112 TRMT44 TSPAN13 TSPAN3 TSPAN7 TTLL7 TTN TTR TUBA1A TUBA1B TUBA4A TUBB4B TULP1 TXLNG TXNDC12 TYW3 U2SURP UBB UBC UBE2Q2 UBXN4 UCHL1 UNC119 UQCR10 UQCRH USP11 USP9Y UTP14A UTY VANGL1 VAPA VDAC1 VOPP1 VPS26A VPS36 VSX1 WASF3 WBP11 WDR1 WDR47 WDR54 WEE1 WFDC1 WSB1 XIAP XPC XRCC4 YTHDC1 YWHAE ZCCHC7 ZDHHC22 ZEB2 ZFAND5 ZFHX3 ZFHX4 ZFX ZNF292 ZNF326 ZNF83
